Paper: PMC3226183
Gene lists read by software from the paper's tables and supplementary files (Rummagene). Names were converted to human gene symbols, whatever the organism studied; row order is not kept.

Column: 1471-2105-10-S11-S10.pdf-6-Gene_Name; 1471-2105-10-S11-S10.nxml--Gene_Name
Caption: Table **2**  Genes showing significant difference among various level of dose in treatment CBZDHHC17KLHL13TRIOENPP1LAMB2ATP6V1FLLGL2CHD3PTPLBARID5BFMO5NR4A1PTP1BILKFRAG1RNASEH2BTCEB2PSME4CHD4TRADDMPP2THBS3OAZ1IL1ATAF9GPTPAIP1DNAJC1C17orf51---------STX1ACA7MAPK8IP3KLKBL4CHD2IMPA1IGHMDRD2FGFR1
Genes (35): ARID5B ATP6V1F CA7 CHD2 CHD3 CHD4 DNAJC1 DRD2 ELOB ENPP1 FGFR1 FMO5 GPT HACD2 IL1A ILK IMPA1 KLHL13 LAMB2 LLGL2 MAPK8IP3 MPP2 NR4A1 OAZ1 PAIP1 PRSS54 PSME4 PTPN1 RNASEH2B STX1A TAF9 THBS3 TRADD TRIO ZDHHC17
